Paper: PMC10348567
Source: Rummagene, which extracts columns of genes from supplementary tables. Genes are given as human symbols even where the study used another organism, and not in the table's order.

Column: pone.0287740.pdf-6-Biomarker
Genes (5): BMP2, KRT81, KRT39, KRT83, FOS
